Paper: PMC7179903
Gene lists read by software from the paper's tables and supplementary files (Rummagene). Names were converted to human gene symbols, whatever the organism studied; row order is not kept.

Column: v1.xml-Table_1-Adaptor
Genes (15): CCDC88A CCDC88B CCDC88C HAP1 HOOK1 HOOK2 HOOK3 MAPK8IP3 NIN NINL NUMA1 RILP SPDL1 TRAK1 TRAK2
